Paper: PMC13726040 (part 2 of 3)
Source: Rummagene, which extracts columns of genes from supplementary tables. Genes are given as human symbols even where the study used another organism, and not in the table's order.

Column: 13059_2026_4224_MOESM3_ESM.xlsx-The_pCBGs-Table_S2_pCBGs_identified_in_ChlP-seq_CDC5L-HA_vs_HA
Genes (1954): DSP, NKAPD1, SLC1A4, CEP78, GATA2, CDK13, RPN2, NEDD9, ZNF236, TXNDC5, PRC1, GMDS, JPH1, LOXL3, ARID2, TTLL1, TAF15, GSK3B, PIP4K2B, FEN1, VPS26A, TNKS2, RNF207, GNB4, CIB1, CAV1, ISG20, NDOR1, TRIM3, PUS10, ZNF664-RFLNA, TRAPPC2L, GADD45GIP1, ZNF580, TTC7A, CDKN2B, CHRAC1, SMAP2, NHLRC2, INO80, BSG, HSPBAP1, NDUFB2, PDAP1, MICALL1, CABLES2, HAUS2, PARD3, TET3, MROH6, EEA1, OSMR, RIPOR1, NDUFA6, DENND3, DICER1, PCID2, FBXO22, EIF5, LY6E, FBLN1, TEX22, ATOH8, CTBP1, NOL8, PRKACB, CAPNS1, MZF1, ARHGEF10L, EBAG9, IKBKG, UIMC1, RBM33, DENND5B, SACK1B, SPSB3, SGK1, CANX, CAMSAP2, KAT6B, TCF3, ATG13, PHLDA2, ZSCAN20, DYNC1LI1, PHYH, NOCT, SHMT2, PDE8A, RELA, MICB, PRKAB2, RPS6, VPS36, CCP110, TCF12, SLFN12, EEF1AKMT2, EMD, BDNF, USP48, LRRC8D, XPC, NDUFAF7, HGH1, COX11, RNPS1, KLF13, TRAM1, IFT56, PKD2L2, CEPT1, BAG6, PLEKHH3, ATP1B1, NSUN4, EIF4A3, HDLBP, TPCN1, LRRC58, DRC8, CITED2, SRI, WWC2, SDR39U1, WNT7B, GPC1, ECSIT, BCOR, LIFR, CHAC1, SLC35B2, RPS6KL1, RPS17, BACH1, ITGB1, H4C1, COL4A1, ARIH2, SUCLG2, SLC16A1, BAZ2A, ECHS1, TMEM45A, MAPK8IP3, CXADR, EXOSC6, TUT4, TRAPPC3, ZC3H7A, THUMPD3, LZTR1, DYNLT4, ROM1, ATXN2, ATRN, GPR161, TEX10, TENT4A, GTF3C4, CPEB2, SLC26A6, TRUB2, H2AC15, ZBTB35, TRIM35, ILF2, NREP, H4C3, KLHDC4, TRIM8, OGFRL1, SLC25A35, TRIAP1, SLC39A7, MSL3, KLF7, SPDL1, TMSB10, HNRNPK, FBXO5, CTC1, FNDC3B, UHRF1, NEURL2, TNRC18, MAP3K9, SETD1A, TOM1, COX20, FZD4, CCNY, NQO2, FAM174C, IDE, ZFP36L1, HAGH, MPP3, PGM2L1, ZNF496, BEGAIN, MFSD11, PPP1R2, PABPC1, PPP4C, APOO, RNF224, ELL2, DOCK4, RBM26, LDHA, EIF2D, TSTD2, CALR, BNIP2, ADPGK, ADAM15, FTSJ1, TTC19, EIF1AD, RBL1, TMEM14B, TSPAN31, TMED5, SNAP29, OPTN, ANAPC11, PJVK, CEP95, DRD1, TRIP10, CBFB, UBE2C, CYB561A3, PTDSS1, RAE1, ITGB3BP, SLMAP, ZNF76, PITPNB, MORC3, ZNF408, PNO1, AK4, CEBPG, ARHGAP39, SMCHD1, SS18, CCNO, PHF12, STEAP3, IRS2, ZNF148, OTUD5, TBC1D8, NFYC, CTNNAL1, RRM2B, B4GALT4, GNG13, TRA2A, ESYT2, IREB2, FHDC1, C5orf22, ENTPD4, KBTBD3, GPR176, MSL2, RNF225, RACK1, RSRC2, NME3, HPCAL1, TMEM237, MCEE, ODF2L, FNTA, PEDS1-UBE2V1, CNOT2, PTPN1, EFHD2, TOMM70, PLAA, FSCN2, EZH2, SORCS2, PACSIN3, PRKAA1, ATL3, SUV39H2, NR3C1, RAB11FIP2, VPS45, NEK8, NAP1L4, CEP57L1, NRDC, TPM1, WBP1, PDE10A, ZDHHC23, PMP22, RHOU, CDK2AP1, SNX2, ZMPSTE24, DNAJA3, JADE2, SIAH2, WDR75, DTWD2, PTCD3, UTP4, CCPG1, SMAD7, ARHGAP21, UPP1, OTULINL, ZRANB2, H3C4, AFF1, RNPEP, GBA1, ANKS3, COBLL1, ARRDC2, BTG1, PRR7, MADD, CLEC16A, CDKN2A, HCFC2, TRAF2, SECTM1, BROX, CDC7, SNRPE, UMAD1, TMEM68, TM7SF3, THRAP3, MXI1, THAP7, ECT2, MCRIP2, FCHSD2, KIF13A, JUND, SLC41A2, COPS3, BCL7C, PHPT1, SLC20A1, MGAT2, MAFB, PHF21A, POFUT1, UROS, ITSN1, AMMECR1, INPP5K, VPS28, BRWD1, SLX4, GRB10, EEF1AKMT4-ECE2, PUSL1, PHIP, RAB3IP, FMNL1, KLF3, SACK1A, THADA, MMAB, RECQL4, MARCHF6, XPA, TMA7, SMAD2, GLCCI1, CCDC57, RHOD, ASPSCR1, C15orf61, MLLT3, PANK2, SLC61A1, VDAC1, PIGX, SNX30, CAGE1, ARMC8, RABGGTB, UBE3A, PKP4, USP24, INPPL1, MRPL12, KLC1, CASP7, PRICKLE4, CENPQ, ATF4, PRPF40B, WDR5, SH3BGR, DLX4, TTC39C, PGAM1, ECEL1, BHLHE41, CTNNB1, NETO2, ING2, PCYOX1, NDRG3, KDM4D, CD83, PLCB3, USP1, RNF19A, EDN2, RIPK1, ANKH, TAF1D, NDUFS2, TMEM259, TNFAIP1, NUDT5, METTL21A, MBTPS2, FAM133B, GPN2, ZMYND8, LUC7L2, ANKRD33B, HERPUD1, ZNF487, OPLAH, HYI, CCNK, PHLDB2, ZDHHC5, EXD3, SMG6, PDK2, TUBB4B, VAMP2, MRPS5, BMS1, BTF3L4, NTN4, TRMT44, MAPDA, KMT2E, GSE1, SYT12, ZNF48, RTCA, SHPK, GCH1, SLC20A2, GNB2, MRRF, BANP, MFF, PLOD2, GTF2E2, DDX39B, PRELID1, KLF10, RFX3, CCT5, RNASEK, RNF214, TMEM41A, DLX1, PREX1, CHD1L, SOCS3, HINT2, ZBTB10, OGFOD2, UBE2J2, CNOT1, SKIL, GCN1, CEP295, SORBS3, NEMP2, AGO3, RNF126, PIGB, INTS6, UBE2D3, TBX3, WASF1, DLG5, TEDC1, MPC2, RPL30, METTL17, RCOR1, LNPEP, SRSF4, PRPF4, ITPR2, SCRIB, MCFD2, ZNF668, FAM149B1, YWHAZ, TNS3, ZNF517, PRSS23, PRDX6, FASN, ARL4A, ANO8, DDX59, ZNF623, MLLT1, MAFF, TSR3, THAP10, POP4, OSGIN2, SNCG, IPPK, SAMD1, GSKIP, KCTD11, NAA20, PPP4R3A, PSRC1, ILF3, SECISBP2L, PLCG1, CEBPZOS, PLCL2, ITPR1, TRIP6, ZSWIM4, SS18L1, NCDN, AGTPBP1, LZTS2, LDLRAD3, FAIM, PSMB2, TRIB1, FBXO34, FAM217B, DDX55, FAN1, QTMAN, MYC, HDAC2, DCPH1, ZSWIM6, MDM2, NDUFS4, ACBD6, DHX8, EFTUD2, FOXK2, PWWP2B, EHBP1L1, MARCHF5, ABCC3, USPL1, COX7A2, CCDC71, NUP160, SNRPD3, TMEM179B, SP4, USP16, DSE, TLE5, AURKAIP1, RRP1B, TONSL, DIS3L, SCAMP1, TPM4, MYADM, ODF2, EHMT2, OXCT1, AKAP8L, HDGF, S100PBP, FNBP4, NSMCE4A, TFAP4, KLHL35, SREBF1, HMGN4, PIGM, C12orf57, FER, TARBP2, CDC20B, CCDC6, SRP19, ATG14, FAM216A, REXO5, TESC, ST7L, CYBA, RAB40C, FMC1, EXOSC4, ZNF428, C16orf95, DNLZ, RHBDD1, HEG1, NDUFAF8, NFKB2, SNUPN, RMI2, SLC66A1, CSAD, MKRN3, NUP58, RILP, TPD52, PMPCA, ARHGEF12, CLCN7, FOXP1, WHR1, TAGLN2, DUT, MAT2A, AMOTL2, PAQR4, CNOT8, NFE2L2, GSN, H2AC11, TRIOBP, URB2, UBTF, CNOT12, SETD4, ZNF581, LARP1B, YPEL2, PTGES2, MED22, EML3, TCP11L1, SMC5, DLG4, PCBP1, PIM3, KDM3A, FURIN, RGS2, ZKSCAN8, GGA3, KAT6A, GPX1, POLH, ZNF511, MRPS2, STK26, PPIL6, HECTD4, ZNF425, KPNA2, FBXO32, SLC43A2, NCOR1, HGS, TYMS, BRD2, RRAGA, EXO1, SOCS2, LRRC28, PCYT1A, ZNF770, NQO1, HS2ST1, UBQLN1, KHNYN, FADS3, MYO1C, POMGNT1, RPS27A, ZNF786, ZNF18, GALE, GOLM1, SMIM13, RASSF1, PPP1R12A, IL6ST, BIRC3, PGGT1B, DNAJC7, ARSG, EPS8L2, RAB27A, SETD5, CREM, SHC1, EIF2B4, C19orf12, TAX1BP3, PFKM, CASP8, RRP8, CCNE2, POLDIP2, ZNF706, UBAP2L, SECISBP2, SLFNL1, ANKLE2, RPL26L1, STAM, EIF4A1, CD2AP, GPT, HSF1, QRSL1, M6PR, AEBP2, FAM168B, TTC33, H1-10, ENOSF1, MRTO4, CBFA2T3, RAD23B, VPS13A, CACNB3, AGL, TMEM184B, HELLS, GLI1, ADCY6, CKS2, ABL1, CCDC122, CTPS1, TP53I11, SETD6, SPRY2, MCOLN1, GBA2, AZIN1, RHNO1, SNRNP40, NUP133, CSNK2A1, DCT, H2BC21, MIF4GD, GNAS, FOXD3, STOML2, ARHGAP45, SLC50A1, PSME4, CDKN1A, PRKAB1, HMGXB3, KDM3B, VEGFA, GDI2, RICTOR, RBIS, ZBTB26, UBE2Q1, DDR1, ZNF77, ATP5MF, PPP3CB, ERGIC1, IER3, ZNF622, BACC1, SRGAP1, ZC3H6, DPY19L4, THEM4, SAFB2, PLEC, KLHDC2, RAVER2, THAP3, SYNJ1, RBM14-RBM4, SLC25A32, PFDN2, SLC2A4, NDUFAF3, B4GALT1, ATP2B1, NR2F6, RNF149, ATG101, MED29, TPT1, PAXBP1, PHF1, MTHFS, CSTF1, JARID2, ZNF276, ABCF1, MCAM, NSUN2, ST20-MTHFS, COXFA4, BAG2, TMEM43, AKIRIN1, RALGPS2, ZNF503, CCNG2, WDR6, PACS1, MAF1, GEMIN5, SPATA33, PTPN12, YJU2B, GDAP2, ZNF143, NFAT5, GALT, RPLP1, H4C8, PPP2R5A, FBXL20, EIF2S1, QSER1, GAA, DIP2A, SPRED1, WRAP53, GCLM, TMEM132A, MAFA, MLX, C1QTNF1, SPAG7, ARK2N, RAD1, SLC25A42, PRPF38B, TUBB6, PRKAR2A, ECPAS, DNAJB14, NAA38, AXL, CARNMT1, CUL1, RABGAP1L, EIF4G2, ZFP36L2, MED14, PANX1, RSBN1L, MTA2, YY1, PRDM10, SQSTM1, GALNT10, SLC25A36, ZBED5, SFT2D2, ELFN1, SET, ECI1, EPPK1, HTATIP2, TBCD, AGAP2, NAPRT, PAXIP1, JAK2, LYRM4, UQCR11, CYB5R3, NSMAF, KEAP1, FAM53B, TUBB, NCK1, RPLP0, RHBDL1, MAZ, DNAJA1, EEF1B2, ZNF354A, RCAN1, NFKBIZ, BASP1, AHCYL1, DBN1, PRKAG1, RBPMS2, LENG8, CRADD, DPP7, POLRMT, OARD1, RIC8B, ERBIN, PEX5, LAMA5, OGT, SLC9D1, FOXN3, RAD9A, TRAPPC4, BMPR1A, ABTB2, EFNA5, DTD1, ZGPAT, STK25, RGS9BP, CFAP298, DDAH1, LCAT, FRMD6, VARS1, ATP5F1B, PARP6, EIF3D, BAIAP2, DDAH2, DCST1, THEM6, SENP3, WIPF1, SPG7, HPS1, ZNF326, SPPL2A, GTF2H5, GABPB2, THRB, TPGS1, RPL6, SLC39A13, CCDC117, POLR2L, TEDC2, SLC9A3, PER1, FTH1, TUBB3, SLC16A3, ZNF687, AMIGO3, RNF166, RBBP4, CEP76, HMGB2, RPS13, LYRM1, LARP4, ATP1A1, ATL2, YWHAQ, MYO19, CUL4A, LTBP3, CD164, GMNN, ABTB1, LPIN1, NDUFAF6, MBD6, HIVEP1, USB1, EIF3J, TOB2, LAMP1, GADD45B, STXBP3, RFX1, GRK5, CNKSR3, TACC2, PLEKHG3, RNF44, BCL7B, SLC1A5, DAXX, ZNF181, MAT2B, GBX2, KLHL36, JADE1, FBXO36, VPS35, HSPA9, MSI2, TXNDC12, BCKDK, FIGN, RAP2C, EPC1, ADSL, IARS1, TENT5C, UBE2B, MEF2A, SLCO4A1, CLOCK, DDX42, KMT5B, EXTL2, SNX29, SEC22C, P3H4, CFLAR, HES4, JMJD1C, HEXIM2, CD2BP2, MACIR, NAT10, MAN2A2, IGSF3, TGIF1, CDK5RAP3, MCM4, BCAR3, RABGAP1, MRPL16, HSP90AB1, ARRDC1, PTPN11, SEC62, RCOR3, LIMCH1, TMEM147, NIPA1, CARHSP1, DDX54, DNMBP, ODR4, FLCN, SRSF9, IMP3, CRIM1, SDHA, YIPF3, LLGL2, HMGB1, MID1IP1, EIF4A2, IFT122, RHOC, TMEM9B, HCFC1, ATP5F1E, MDH2, ERCC6L2, ARHGEF7, CHAMP1, ZFAND6, PHF3, PHB2, RAP2B, PDCD6, GPRC5A, METTL23, CDK5R1, ZC3H10, MAFG, HNRNPH3, INPP5A, PPDPF, BICD2, MAP4K5, RRP15, TMEM44, ZNF292, TPI1, FBXO31, DPP8, SLC38A1, TARS1, TRIM44, GALNT2, CAPZB, SHB, ERP29, ABR, DONSON, POLR2A, CTDSP1, PRDX1, KIF24, MYO1B, DCAF17, STAT5B, FAM120AOS, ENSA, PPP2CA, NCLN, IRF2BP1, PPFIBP2, SLC25A10, RFC4, TFAP2A, ADCK5, ENDOV, GTPBP6, GPSM1, SLF1, MAP3K14, VOPP1, SLC44A1, MYLK, USP3, MEGF9, ADPRHL1, ASXL1, KBTBD4, MRPS30, PCED1A, P4HA3, SLC12A4, NFATC1, COPS4, CARD14, KCTD15, MNMIP1, CHMP4C, TMEM150A, RAPGEF3, INTS8, PKM, PFDN4, TMEM238, KCNIP3, REV3L, STX10, LITAF, ACAD11, ZBTB45, VWDE, FCHO2, STK24, TENT5A, LEKR1, PGAP6, AIRIM, CSNK1G2, PIGP, DNAJC3, TUG1, PTBP2, SYDE2, RPLP2, SMC4, CDT1, IWS1, SLC22A5, RPL10, GNE, ZNF33A, LNX2, SMAD6, SEC61B, ZZZ3, PPIP5K2, MAP3K4, PARVB, ZNF575, CRELD1, HENMT1, NUCLEOLIN, SNRNP25, KANSL1, BIVM, ZNF317, CPSF1, NAPA, ETFRF1, ERC1, WTAP, MFSD12, ZBTB1, MAGEF1, MRPL30, ERMARD, RASD1, TPK1, MPG, RUVBL1, ASB7, SLC45A4, FAM227B, DPF2, ZZEF1, SCAND1, PTRHD1, ARFGAP2, MNX1, STYXL1, TYW5, MLLT10, IDI1, ZIC5, AMD1, TLNRD1, SUDS3, TRAM2, COMMD5, CTH, ZNF362, ERCC2, DYNC1LI2, VIM, SPATA1, FGFR1OP2, CD63, SUN2, PSMD7, POR, AP1B1, LZIC, SOX12, OLA1, TNK2, CLPTM1, DNTTIP2, ORC1, MAP4K4, POLE, ZNF696, VPS13C, CDIP1, LIN9, HNRNPF, RO60, SLC16A5, NRAS, RNF7, SGMS1, PHTF2, EIF2AK3, C1orf216, AP3S1, HACD1, AAAS, TCF25, TUT1, SLC39A9, GDF15, PDE7A, TOB1, OSBP2, ABHD16A, SLC19A2, CASP2, PRKCI, POLE4, POC1A, RNF167, LMBRD2, MAP4K3, MRPL34, CIP2A, ETV6, PTRH2, C15orf62, REST, MAPK11, ERRFI1, ALS2CL, CAP1, DPYSL2, SNAI1, DDX51, SNRPG, CKLF, MARCHF7, GPRC5C, RHOBTB1, ID2, ESRP2, PDCL3, ROGDI, TPD52L1, NR4A3, HIGD2A, THOC5, CBX8, SLC29A2, PSMA1, POLE3, RAB23, CITED4, ADNP, OMA1, FBH1, TGFBRAP1, TUBGCP6, CDH15, SLC30A1, SLC35B3, RANBP1, SEC13, NR4A1, GPR137, DPH7, DDIT3, ARID3B, ARHGEF10, POLDIP3, FUT8, SYCE2, ARMC5, KIF18B, ARL5B, CXXC5, URGCP, PUF60, AP4E1, FOXM1, ZNF107, SMAD1, SSBP3, FASTK, GNPTG, SLC25A28, HEATR5A, TMEM267, SUGT1, PPA1, TSEN54, APBB3, EEF1D, MTUS1, HRCT1, HDAC1, ING5, ZDHHC7, UTP18, BEND3, RPP38, SLC35A5, RTN4, ZNF768, PIAS1, GLUD1, SVIL, USP9X, ACBD4, TFEB, SDC4, TTC14, GGNBP2, CHEK1, DYNC2I2, TRPM2, GLUL, ZNF783, ULK4, GTF2IRD1, NDRG1, SAMD11, NDUFA10, NCBP2, OPA1, SERPINB6, ARRDC3, MUS81, WDR55, MUC1, H2BC15, CHD9, ZNF384, JUP, MBOAT1, TKFC, TADA2A, METRNL, AGRN, LYPLA1, NDUFB9, NCKAP5L, ERLIN1, ANXA11, AARS1, LHX4, FEM1A, CDC25C, SATB2, FGFRL1, BZW1, CTNNA1, HIPK1, SOWAHC, SOCS1, ACTG1, IKBIP, NADK, EXD1, COX4I1, TYMP, PDPK1, UBN1, PDXP, ATP6V0D1, TEN1, PDE4D, AUP1, ACTR3, DET1, RAB2A, CCT4, NDUFS6, CTBS, MTMR10, ZNF641, CNST, BICRAL, TJP1, STXBP1, SREK1, ZNF34, LRFN4, ECHDC1, DNAJC9, HNRNPDL, SP3, GABARAPL1, BRD9, CCDC50, SELENOO, ATP2C1, TESK1, TSEN15, TSKU, LEPR, PALB2, GFUS, DMPK, F3, INKA2, SYNGR3, PTCH1, MCU, SFT2D3, NDUFS7, BAZ2B, RUSC1, AFG2B, LINGO2, PRKCE, TAS1R3, VPS29, ENO1, PATZ1, RHOBTB3, RAD21, RBM15, RBBP7, ARF1, KDM6A, FBXO11, ZNF775, CYP1B1, MAPKAPK5, MVD, PPP1CC, C2CD2L, HADHA, ERCC6, KIF26A, ZFC3H1, TRIM39, HIPK3, CUX1, TBL1XR1, NOL7, UBE2V2, SLC5A6, SUCO, NUP98, ICE1, PAPSS2, ADAMTSL4, ZNF460, NOM1, HUS1, TPD52L2, KRIT1, RPS23, NCAPD2, FASTKD5, ADSS1, CSE1L, BRICD5, TPPP, TRAF3IP2, NT5DC3, EVA1C, ANKRD37, SGSM2, CHDH, TIMM44, SURF4, ZWILCH, TNS2, TP53BP2, RHEB, ELL3, FAM13B, TSPAN4, ZMYND11, CARS2, MXRA7, YTHDF3, NUDCD1, SPHK1, RXYLT1, ZSCAN12, SCRT1, MYNN, PPP1R16A, HMOX2, SACM1L, MAP1LC3B, NAA60, MEX3B, ALDH1A3, RHBDD3, CLTC, AHNAK2, NCOA4, USP36, TRAP1, CLMP, ZFX, RUSF1, ZNF33B, MATCAP1, PSMG3, KIAA0040, HSPA8, C11orf68, CAPZA1, EWSR1, RBCK1, SLC3A2, WEE1, CDKN2C, MRM2, KHK, CLPTM1L, MGME1, POU6F1, ELOC, TSC1, ACOT13, BHLHE40, VPS52, VPS13B, C7orf25, EIF4G1, CD9, PIGV, GRB2, VARS2, GTF2H3, C16orf46, E2F3, TOMM6, ZNF639, SLBP, AGPAT3, RRAS2, NAA35, ANKRD10, SERBP1, NUDCD3, TOP3A, WDR4, TRMT61A, SRF, GNAQ, KANSL3, RNF139, HMGA1, RPS9, NDST1, H2AC6, CPLANE1, SMAD3, CSRNP1, RNF138, MSLN, PLD1, RDH10, CEP57, MRPL40, TMEM263, EXT2, WNK1, BCAP31, HEATR6, TRMT13, KIAA0232, RB1CC1, FBXL6, SCO2, GID8, ITM2C, UNC13B, CCDC88C, SEC11A, TAF4, AK6, ASPH, FOXO3, NFIA, SLC25A1, ZBTB5, STT3B, CSNK1E, TEX264, CSPP1, CNOT6L, ACAD9, GNAI1, RPS27L, MIEF2, SCD, SYNRG, MTF2, FADS2, BMI1, TMEM138, ZNF785, KRCC1, NPLOC4, ZBED1, C1orf52, RPS15A, CCDC24, CCND1, CPNE8, NGRN, METRN, ANKRD13C, N4BP2, ITPKC, CNP, DUSP4, PPARG, NEU1, CPSF7, DNMT1, TMEM250, MAP1S, SRRM1, WWTR1, CDC50A, ATG4C, ZNF644, PYGO2, JPT1, MRNIP, ANXA4, SLC11A2, ZBTB7A, NOLC1, FAM110C, CLN5, MEMO1, EARS2, EEFSEC, NSL1, TGFB1, PPIA, DNAJC27, TRAF7, NXF1, FOXJ3, KTN1, AP4M1, ACLY, TMEM127, FGD5, DUSP5, IKZF5, CTCF, MAPK9, ATG4B, ANKMY2, ADCY9, YOD1, TRIB3, CFD, PFKP, NOL10, C6orf47, POLG, COX19, ATE1, MEOX1, ZNF79, DVL2, MAN1B1, TGOLN2, ZFAND3, IL15RA, NAPEPLD, OTULIN, FKBP14, ERBB3, SMIM12, CENPN, SCAF11, KMT2A, SEC61A2, KPNB1, EFNA2, FAM20B, WBP11, NR1D2, GTF3C2, ZC3H12C, TOR4A, SEPTIN9, FAM120A, METTL9, NFKB1, ICAM5, RAD51, PGP, C20orf144, GUSB, KCTD20, ATF5, RHOA, ELOB, LMO4, RASAL2, SELENOH, ZNF697, B3GALNT2, SERTAD2, RCC2, ZNF438, FOXA1, BOLA3, EHMT1, RTN4RL2, TDRD3, BLOC1S1, RPS11, NIPBL, WAC, UGCG, ACP2, PLEKHJ1, EML2, RPS20, TOR3A, CMC2, MNT, ANKS1A, TNPO3, RABGEF1, SLC25A23, TBC1D14, ATP1B3, HPD, FZD6, CYB561, RPL18, BEND6, P3H2, FAM3C, KICS2, TIMM10B, SRRM2, IBA57, CAB39, ZNF692, FSCN1, PIDD1, LRRC41, RPL35, ANTKMT, DUSP14, LIMS1, ATP5ME, PPP1R3E, PPP1R13L, ABCA2, ODC1, PPP1R14B, RPS3, CACYBP, LPP, ARIH1, NFIB, ZNF84, KIF21A, BTBD1, TSR1, ZC3H12A, NUP214, PCDH1, DMXL2, USP31, ISG20L2, UBE2E3, ARHGAP35, DCXR, ABHD17B, UVRAG, SF3B4, MTDH, SULT1A2, FASTKD4, SPIRE2, COX7A2L, AKT1, DENND6A, EOGT, SEC14L5, NEXN, TMEM63A, PNPLA6, FUBP1, SIRT5, MYL12B, TLCD4, SAMD8, CLK1, SEC16A, NUP50, RAI1, RAB26, SPIDR, HNRNPH1, CIZ1, HIKESHI, ZFAND5, OAZ3, HNRNPUL1, DEK, CEP63, C6orf89, DNAJB1, CLMB, COL12A1, CBX3, ANO6, H4C5, PDE3B, TPM2, SH2D6, TUT7, DYRK1A, ERF, ING1, RRM2, MRPS23, PIK3R3, CCDC91, PKDCC, NOP14, SNAPC5, ZBED11, BAMBI, WDR24, GPX4, RFFL, DSCC1, LPCAT1, MEF2D, XXYLT1, PGAM5, ATAD1, MAP3K8, GJC2, C19orf53, SSNA1, HP1BP3, TEAD4, NIBAN2, OTX1, PCBD2, NADK2, H2AC8, FPGS, ENDOD1, ADRM1, ATXN1, BAG1, LARP1, RPL26, CTBP2, NFIL3, ORAI3, GART, FGD4, SETD2, WDR74, AGPAT5, COG4, OCIAD1, RRAS, MAGI1, MIMS1, DOCK9, L3HYPDH, PPCS, STAT1, RPL27, UNC50, PLEKHG2, PDIK1L, PRDM11, UBC, ST3GAL4, MTRR, CERT1, PARD6A, CD109, FEZ2, TENT5B, RANGAP1, ARNT, IMPA2, TOP2B, CDV3, AFF4, LPGAT1

Column: 13059_2026_4224_MOESM4_ESM.xlsx-Downregulated_pCBGs-Table_S3A_List_of_downregulated_pCBGs
Genes (212): ADAMTSL4, HES4, AAAS, CDC25C, HIPK1, FZD6, IDI1, COX7A2L, SOCS2, DIS3L, GAA, PSRC1, MIF4GD, ZNF496, EEFSEC, MGME1, ECEL1, BRICD5, RHNO1, DYNC2I2, TSEN54, PAQR4, DNAJC9, HMGB2, C12orf57, ODC1, EXO1, PLCG1, POU6F1, GSKIP, TMEM238, ZMYND11, GSN, SMC4, DRC8, EXOSC6, HENMT1, TESK1, ZNF503, SYNGR3, DOCK9, GPR137, TEDC1, DSCC1, PIDD1, SMAD6, DNAJC27, BAMBI, ANKRD13C, TNS3, WEE1, ALDH1A3, PLEKHG2, CCDC117, POLR2L, TEDC2, PCDH1, HIGD2A, CCNO, NEDD9, LTBP3, GLUD1, ABCC3, ITGB3BP, LAMA5, CEP295, RAB26, RANGAP1, MAP3K14, HYI, ID2, ZNF580, CITED4, NCAPD2, MCM4, RMI2, LIMS1, BIRC3, BCAR3, PRC1, RCOR1, MAPDA, RECQL4, DAXX, ZMPSTE24, SLBP, GNB4, ANO6, TLNRD1, PIGX, GPSM1, JUP, TONSL, AMOTL2, H2AC11, TYMS, SLC16A5, RAB27A, FBLN1, CDK2AP1, GLUL, CLPTM1L, CCNE2, USP1, WWTR1, RRM2B, CRIM1, HMGB1, SPRED1, SPDL1, KIF24, MBOAT1, ORC1, SLC43A2, KPNA2, RNF166, ATF5, CTNNAL1, TMEM250, KHK, RRM2, UBE2C, POLE, CEP78, RUSC1, TPGS1, NDUFS7, TTC19, SMAD3, RAD51, SLC1A4, UHRF1, MTHFS, BRD2, POC1A, AMMECR1, LHX4, NADK2, NHLRC2, DCPH1, GADD45B, EZH2, RAB11FIP2, KCNIP3, H1-10, MCAM, THEM6, TSPAN4, UROS, PPP2CA, CKS2, H2BC21, TOP3A, KICS2, VAMP2, ABCA2, POLE3, FEN1, FADS2, THAP10, DCAF17, HRCT1, CTDSP1, ORAI3, OSGIN2, RBPMS2, SPSB3, MRPL34, S100PBP, HIPK3, PARD6A, CDT1, GALE, EML3, ROGDI, MSLN, ANKRD33B, KIF18B, CIP2A, DUT, REXO5, MCOLN1, THEM4, MUC1, CHDH, MAN2A2, METTL9, METRN, CBFB, TGFB1, GCH1, HELLS, CAV1, CENPQ, LY6E, GLI1, FOXM1, PHYH, HAGH, ERBB3, PATZ1, FRMD6, TMEM14B, C1QTNF1, TAGLN2, CTC1, ZNF517, RAD1, PPDPF, ECT2, LRFN4, SLC25A10

Column: 13059_2026_4224_MOESM4_ESM.xlsx-Enriched_GO_terms-Unnamed_1
Genes (13): GLUL, CAV1, ABCA2, DUT, ALDH1A3, CDC25C, OSGIN2, HMGB1, FEN1, FOXM1, DAXX, ECT2, EZH2

Column: 13059_2026_4224_MOESM4_ESM.xlsx-Enriched_GO_terms-Unnamed_2
Genes (15): ECT2, ERBB3, FEN1, RAD1, GLI1, SMAD3, HMGB1, CKS2, MUC1, RRM2, HMGB2, CBFB, CAV1, MCM4, BIRC3

Column: 13059_2026_4224_MOESM4_ESM.xlsx-Enriched_GO_terms-Unnamed_3
Genes (13): CAV1, RAD51, EZH2, TYMS, PPP2CA, HMGB2, ORC1, FOXM1, ID2, GLI1, HMGB1, DUT, ECT2

Column: 13059_2026_4224_MOESM4_ESM.xlsx-Enriched_GO_terms-Unnamed_4
Genes (15): HELLS, SMAD3, RAD1, FEN1, FOXM1, HMGB1, ID2, RRM2B, TGFB1, CDT1, EZH2, BRD2, CDC25C, KPNA2, GCH1

Column: 13059_2026_4224_MOESM4_ESM.xlsx-Enriched_GO_terms-Unnamed_5
Genes (15): FOXM1, RAD51, POLE, WEE1, HMGB2, ID2, BAMBI, DAXX, H2BC21, NEDD9, GLI1, HMGB1, ZMPSTE24, MCM4, TGFB1

Column: 13059_2026_4224_MOESM4_ESM.xlsx-Enriched_GO_terms-Unnamed_6
Genes (18): LTBP3, H1-10, LAMA5, ID2, MCM4, RHNO1, TOP3A, PIDD1, WWTR1, NADK2, ATF5, ECT2, HMGB2, WEE1, EXO1, TGFB1, RAD51, LIMS1

Column: 13059_2026_4224_MOESM4_ESM.xlsx-Enriched_GO_terms-Unnamed_7
Genes (16): MAP3K14, EZH2, KPNA2, NEDD9, ZMPSTE24, DNAJC9, MUC1, NDUFS7, SPDL1, CCNE2, SMAD3, LAMA5, TGFB1, HIPK1, RCOR1, SPSB3

Column: 13059_2026_4224_MOESM4_ESM.xlsx-Enriched_GO_terms-Unnamed_8
Genes (18): RANGAP1, USP1, CTDSP1, MCM4, CCNO, CTC1, SMAD3, SMAD6, SLC25A10, CAV1, ORC1, EXO1, MCOLN1, FBLN1, PLCG1, SPRED1, GPR137, ITGB3BP

Column: 13059_2026_4224_MOESM4_ESM.xlsx-Enriched_GO_terms-Unnamed_9
Genes (17): NEDD9, TONSL, IDI1, CBFB, BCAR3, CDT1, NCAPD2, POLE3, GSKIP, EXOSC6, TGFB1, FEN1, ECT2, POLE, WEE1, PPP2CA, UBE2C

Column: 13059_2026_4224_MOESM4_ESM.xlsx-Enriched_GO_terms-Unnamed_10
Genes (17): SMC4, SOCS2, BRD2, RAD51, PIGX, GLUD1, CDT1, ORC1, ID2, TGFB1, RAD1, CDK2AP1, H1-10, CBFB, CCNE2, ITGB3BP, RHNO1

Column: 13059_2026_4224_MOESM4_ESM.xlsx-Enriched_GO_terms-Unnamed_11
Genes (14): RAD51, BAMBI, JUP, UHRF1, WEE1, ZMPSTE24, TGFB1, USP1, HIPK3, EZH2, UBE2C, MBOAT1, CCNE2, POLE

Column: 13059_2026_4224_MOESM4_ESM.xlsx-Enriched_GO_terms-Unnamed_12
Genes (14): AAAS, MAN2A2, FEN1, POLE3, WWTR1, PATZ1, HIPK3, NEDD9, RAD1, RRM2, ZNF580, HELLS, UBE2C, PPDPF

Column: 13059_2026_4224_MOESM4_ESM.xlsx-Enriched_GO_terms-Unnamed_13
Genes (14): RAB11FIP2, RAD51, CRIM1, SPDL1, UBE2C, HMGB1, TGFB1, TOP3A, PRC1, VAMP2, DSCC1, MAPDA, RAB27A, CTC1

Column: 13059_2026_4224_MOESM4_ESM.xlsx-Enriched_GO_terms-Unnamed_14
Genes (12): WEE1, GPR137, GSKIP, TOP3A, TESK1, RHNO1, DOCK9, CTC1, RBPMS2, H2AC11, BRD2, CCNE2

Column: 13059_2026_4224_MOESM4_ESM.xlsx-Enriched_GO_terms-Unnamed_15
Genes (12): PRC1, RRM2, ZMPSTE24, RMI2, NCAPD2, GPSM1, CDT1, RAB11FIP2, CTDSP1, CEP78, TYMS, PATZ1

Column: 13059_2026_4224_MOESM4_ESM.xlsx-Enriched_GO_terms-Unnamed_16
Genes (11): USP1, SMC4, H1-10, GSKIP, SPSB3, CEP295, VAMP2, RMI2, UHRF1, PARD6A, CCNE2

Column: 13059_2026_4224_MOESM4_ESM.xlsx-Enriched_GO_terms-Unnamed_17
Genes (10): SPRED1, CCNO, GSN, AMOTL2, NCAPD2, FZD6, DSCC1, GLUL, EXOSC6, CDK2AP1

Column: 13059_2026_4224_MOESM4_ESM.xlsx-Enriched_GO_terms-Unnamed_18
Genes (10): CCNE2, CCDC117, SYNGR3, MCAM, CENPQ, SMAD3, RBPMS2, PPP2CA, SMC4, UBE2C

Column: 13059_2026_4224_MOESM4_ESM.xlsx-Enriched_GO_terms-Unnamed_19
Genes (8): POC1A, BRD2, EXO1, MCOLN1, GLI1, DNAJC9, ZMPSTE24, TESK1

Column: 13059_2026_4224_MOESM4_ESM.xlsx-Enriched_GO_terms-Unnamed_20
Genes (7): MCOLN1, CEP295, CDT1, RECQL4, GPSM1, UBE2C, FZD6

Column: 13059_2026_4224_MOESM4_ESM.xlsx-Enriched_GO_terms-Unnamed_21
Genes (6): PSRC1, UHRF1, AMOTL2, ATF5, GLUL, ZMPSTE24

Column: 13059_2026_4224_MOESM4_ESM.xlsx-Enriched_GO_terms-Unnamed_22
Genes (6): CEP295, TTC19, CAV1, POC1A, SPRED1, UHRF1

Column: 13059_2026_4224_MOESM4_ESM.xlsx-Enriched_GO_terms-Unnamed_24
Genes (5): FZD6, SPDL1, POLE3, CDT1, POLE

Column: 13059_2026_4224_MOESM4_ESM.xlsx-Enriched_GO_terms-Unnamed_25
Genes (5): CTDSP1, DSCC1, PSRC1, TAGLN2, GSKIP

Column: 13059_2026_4224_MOESM4_ESM.xlsx-Enriched_GO_terms-Unnamed_28
Genes (5): RHNO1, LAMA5, FEN1, FRMD6, TMEM14B

Column: 13059_2026_4224_MOESM5_ESM.xlsx-Upregulated_pCBGs-Table_S4A_List_of_upregulated_pCBGs
Genes (120): RGS2, RB1CC1, B4GALT4, SIAH2, FAM13B, CLMP, SEC61B, NR4A1, JMJD1C, SNAI1, GCLM, ICE1, TXNDC5, GSK3B, CTH, GMDS, CALR, SVIL, HEG1, SEC13, SDC4, FAM3C, RABGGTB, B4GALT1, FBXO32, ATG101, SEC62, HERPUD1, AP3S1, CXXC5, MBD6, GDF15, JARID2, ARL4A, ARRDC3, SURF4, DDX39B, HDLBP, PMP22, NCK1, EIF2AK3, PDE8A, ATP6V0D1, IER3, QTMAN, ZNF77, TMEM41A, BICD2, SLC39A7, TMEM150A, MCRIP2, BCL7B, NCLN, ERLIN1, VWDE, HS2ST1, ZSCAN20, TPM4, LPCAT1, GALNT2, PPP1R12A, ZSWIM6, KMT5B, TCF3, ASPH, ZNF276, ADPGK, RAP2C, KIF21A, SLC1A5, RTCA, GPT, GLCCI1, ARHGAP21, ATF4, MAT2A, ZFAND6, USP3, UBE3A, BMS1, NEXN, ZNF697, FOXA1, BNIP2, ZNF181, PPP1R14B, PFDN2, PRKAR2A, RSBN1L, DNAJC3, ITPR1, ANKS1A, SLC35B3, METRNL, ABCF1, HDAC1, UNC13B, MTUS1, PIM3, VOPP1, FKBP14, STYXL1, ZNF622, NOLC1, TMEM263, VEGFA, CLTC, NDUFS2, MEF2D, CD164, ZNF317, IKBIP, SRP19, TMEM45A, PHF3, LNPEP, INPP5A, CCPG1, RNF149, TRIB3

Column: 13059_2026_4224_MOESM5_ESM.xlsx-Enriched_GO_terms-Unnamed_1
Genes (11): ATF4, SNAI1, NCK1, GCLM, SRP19, GSK3B, ASPH, RGS2, CLTC, BNIP2, AP3S1

Column: 13059_2026_4224_MOESM5_ESM.xlsx-Enriched_GO_terms-Unnamed_2
Genes (15): B4GALT1, CTH, ITPR1, MAT2A, CALR, ARL4A, NCK1, GSK3B, SIAH2, ATF4, INPP5A, DNAJC3, SEC62, SEC13, ERLIN1

Column: 13059_2026_4224_MOESM5_ESM.xlsx-Enriched_GO_terms-Unnamed_3
Genes (19): SEC13, CALR, CTH, SURF4, GSK3B, NR4A1, PDE8A, FOXA1, METRNL, GCLM, ITPR1, UBE3A, GARS1, HERPUD1, SIAH2, EIF2AK3, SVIL, TRIB3, NCK1

Column: 13059_2026_4224_MOESM5_ESM.xlsx-Enriched_GO_terms-Unnamed_4
Genes (15): NR4A1, BICD2, PFDN2, MEF2D, LPCAT1, ATF4, HERPUD1, SEC61B, UBE3A, GSK3B, ASPH, GCLM, RGS2, VEGFA, RB1CC1

Column: 13059_2026_4224_MOESM5_ESM.xlsx-Enriched_GO_terms-Unnamed_5
Genes (17): GSK3B, SDC4, SEC13, HEG1, ARRDC3, ITPR1, ATF4, IER3, ARHGAP21, FOXA1, HDAC1, UNC13B, NCK1, GPT, VEGFA, SVIL, UBE3A

Column: 13059_2026_4224_MOESM5_ESM.xlsx-Enriched_GO_terms-Unnamed_6
Genes (16): RB1CC1, VEGFA, GDF15, MCRIP2, SVIL, BNIP2, NCK1, TRIB3, RGS2, RAP2C, KIF21A, ERLIN1, ICE1, ITPR1, UBE3A, CALR

Column: 13059_2026_4224_MOESM5_ESM.xlsx-Enriched_GO_terms-Unnamed_7
Genes (17): SLC39A7, GCLM, NCK1, SVIL, JARID2, BICD2, ZNF622, SIAH2, HDAC1, AP3S1, CD164, DNAJC3, RB1CC1, KIF21A, EIF2AK3, ABCF1, RABGGTB

Column: 13059_2026_4224_MOESM5_ESM.xlsx-Enriched_GO_terms-Unnamed_8
Genes (13): TRIB3, NCLN, FAM3C, CALR, VEGFA, UNC13B, ATP6V0D1, SNAI1, KMT5B, MAT2A, CLTC, EIF2AK3, KIF21A

Column: 13059_2026_4224_MOESM5_ESM.xlsx-Enriched_GO_terms-Unnamed_9
Genes (13): IER3, ATG101, HERPUD1, NR4A1, PMP22, RGS2, ZNF622, NEXN, ICE1, STYXL1, HEG1, VEGFA, GDF15
